Paper: PMC10826032
Source: Rummagene, which extracts columns of genes from supplementary tables. Genes are given as human symbols even where the study used another organism, and not in the table's order.

Column: 13293_2024_Article_587.nxml-Table_2-Variables
Genes (7): BGLAP, DKK1, FGF23, PTH, SOST, SPP1, TNFRSF11B
